Source: Rummagene, which extracts columns of genes from supplementary tables. Genes are given as human symbols even where the study used another organism, and not in the table's order.

Genes (17): KRTAP10-8, SEC31B, BRS3, SLC13A4, SLC17A4, ANKRD53, NHERF4, CALCB, TRPV6, FANCG, CYSLTR2, SLC3A1, ZNF683, CCL2, CCR8, ZNF804B, CCL21
Column: 41598_2021_Article_4107.nxml--Symbol
Caption: used a criterion of Δβ > 0.2 and revealed hypermethylation in the promoters of **1**  Differentially methylated genes (FDR cutoff of p < 0.05 and Δβ > 0.2) in chorionic villi of miscarriages with trisomy 16ZNF804BANKRD53TRPV6SEC31L2CCL2GATA3-AS1SLC13A4SLC17A4CYSLTR2ZNF683CALCBPDZD3CCR8FANCGKRTAP10-8BRS3CCL21SLC3A1

Paper: PMC8782849
